Paper: PMC10879025
Gene lists read by software from the paper's tables and supplementary files (Rummagene). Names were converted to human gene symbols, whatever the organism studied; row order is not kept.

Column: mmc2.xls-HPRT1_MMR_sgRNAs_-_sgRNA_sequen-Table_S1_Contains_the_sgRNA_protospacer_sequences_used_in_this_study_Related_to_Figure_1-3
Genes (7): MGMT, MLH1, MSH2, HPRT1, PMS2, MSH6, MSH3

Column: mmc6.xls-Genotype_hits-Table_S7_Contains_the_top_kinase_perturbations_that_modulate_the_adaptive_program_across_the_3_GBM_lines_used_in_this_study_Related_to_Figure_5
Genes (155): STK32A, CSNK1G3, PIM1, ACVRL1, TNNI3K, PIK3CG, CAMK2G, DDR1, CDC42BPA, BRD3, SGK2, GUCY2C, ALPK3, MAP2K5, WNK3, INSRR, PDK3, TYRO3, FGFR4, AURKB, SCYL3, HUNK, PRKG1, CDK18, BTK, GUCY2F, IRAK4, COQ8B, ANKK1, KSR2, LCK, TNIK, NEK5, CHUK, MAP3K6, ULK2, DCLK2, CIT, IRAK2, DMPK, DYRK2, ULK4, SPEG, STK10, PRAG1, CDK19, RPS6KA4, TYK2, ADCK2, PIK3CB, SYK, TAF1, PRKG2, CSNK1G2, CHEK1, STK32B, FGFR1, ROR1, DSTYK, SCYL2, MAP2K7, TXK, ROCK1, FGR, MAP2K1, ALK, MAP3K12, CAMKK1, CSF1R, TBK1, CSNK2A2, MAPK9, STK17A, DYRK1B, MYLK3, TTBK2, MST1R, BRD2, IGF1R, MAP3K15, ERBB3, CDK9, CDK13, CDKL2, EPHA5, HSPB8, PAK2, PIK3CD, LMTK3, JAK3, GRK2, MYLK4, SIK2, DAPK3, ALPK2, RPS6KB1, RIPK2, IRAK1, TTBK1, AURKA, PKN1, EIF2AK4, PIK3R4, SRMS, TIE1, CDC42BPB, ILK, MAP4K2, BRAF, YES1, STK24, PIK3CA, CAMK4, PDK2, CDKL1, ATM, MAPK11, STK35, MARK4, MAP3K4, FLT3, MARK3, OXSR1, CHEK2, BUB1, ERBB4, PSKH2, AKT2, PIK3C2B, RPS6KA6, CLK3, CAMK2B, KALRN, RPS6KB2, PRKCQ, DCLK3, EIF2AK3, MAP3K11, AURKC, MYO3B, SBK1, PAK6, PRKD2, GRK3, CDK2, STK26, MLKL, NEK6, SRC, PDGFRB, WNK4, VRK1, PASK, VRK2, EPHA2

Column: mmc6.xls-Genotype_x_drug_hits-S1_S2_intersect_related_to_Figure_5B
Genes (97): TNNI3K, ERBB4, DYRK4, PRKAA2, RPS6KB2, PIM1, CDKL3, CDC42BPA, PDIK1L, RYK, PIM2, SGK2, PRKCI, MYLK4, NEK9, CAMK1D, MAP3K9, MOK, HASPIN, MKNK1, SGK3, TYRO3, CDK13, NEK6, TTBK2, CDK14, HCK, EPHB6, AURKA, STK17B, TWF2, CAMKK1, PLK4, PLK3, STK35, GRK7, CDKL5, PAK2, CDK2, PKDCC, MAPK11, MAP3K4, ERBB2, NEK1, RIPK1, RIPK4, MAP3K6, WNK4, TESK1, RIOK2, CDC42BPB, PIK3C2G, PDK1, AURKC, MAST2, PRAG1, NRBP2, PRKCQ, NRK, TRIM24, TP53RK, EIF2AK3, PIK3CA, EPHB1, BMPR1B, PRKCD, STK32C, MAP2K6, STK32A, MYO3B, MAPK12, NTRK3, CILK1, TAF1, UHMK1, EPHA4, RIPK2, MAPK3, TXK, ALK, CDKL4, BMPR2, MLKL, MAP3K12, BRD4, ROR1, SPEG, PRKCH, PIK3CD, BMX, STRADB, ACVR1, CDK16, BRAF, TAOK1, CSNK1G3, GRK3
